Paper: PMC9122932 (part 11 of 23)
Gene lists read by software from the paper's tables and supplementary files (Rummagene). Names were converted to human gene symbols, whatever the organism studied; row order is not kept.

Column: 41598_2022_12610_MOESM2_ESM.xlsx-Supplementary_Table_S9-Unnamed_831
Caption: of patients in the BKT cohort are shown in Table 1 and Supplementary Table **S1**  Supplementary Tables
Genes (6): CCNJL, RBL2, CDK5RAP2, VTCN1, ASCL1, MCC

Column: 41598_2022_12610_MOESM2_ESM.xlsx-Supplementary_Table_S9-Unnamed_832
Caption: of patients in the BKT cohort are shown in Table 1 and Supplementary Table **S1**  Supplementary Tables
Genes (6): SENP2, RNASEH2B, PRKAR2B, MLF1, LIN28A, CD46

Column: 41598_2022_12610_MOESM2_ESM.xlsx-Supplementary_Table_S9-Unnamed_833
Caption: of patients in the BKT cohort are shown in Table 1 and Supplementary Table **S1**  Supplementary Tables
Genes (6): MDK, CCND1, PRR11, FZD3, MLH1, CHMP6

Column: 41598_2022_12610_MOESM2_ESM.xlsx-Supplementary_Table_S9-Unnamed_834
Caption: of patients in the BKT cohort are shown in Table 1 and Supplementary Table **S1**  Supplementary Tables
Genes (6): MCPH1, VASH2, FOXO4, PRKCA, OPN1LW, MDM2

Column: 41598_2022_12610_MOESM2_ESM.xlsx-Supplementary_Table_S9-Unnamed_835
Caption: of patients in the BKT cohort are shown in Table 1 and Supplementary Table **S1**  Supplementary Tables
Genes (6): RIOK2, BCL2, ATAD5, E2F8, MNAT1, MDM4

Column: 41598_2022_12610_MOESM2_ESM.xlsx-Supplementary_Table_S9-Unnamed_836
Caption: of patients in the BKT cohort are shown in Table 1 and Supplementary Table **S1**  Supplementary Tables
Genes (6): FZD3, MNT, NANOG, MECP2, RDX, TXLNG

Column: 41598_2022_12610_MOESM2_ESM.xlsx-Supplementary_Table_S9-Unnamed_837
Caption: of patients in the BKT cohort are shown in Table 1 and Supplementary Table **S1**  Supplementary Tables
Genes (6): MEF2C, ESRP2, PRKCB, FBXO31, MOS, BCL2L1

Column: 41598_2022_12610_MOESM2_ESM.xlsx-Supplementary_Table_S9-Unnamed_838
Caption: of patients in the BKT cohort are shown in Table 1 and Supplementary Table **S1**  Supplementary Tables
Genes (6): KDM8, PCID2, MRE11, MEF2D, NR4A3, RFPL1

Column: 41598_2022_12610_MOESM2_ESM.xlsx-Supplementary_Table_S9-Unnamed_839
Caption: of patients in the BKT cohort are shown in Table 1 and Supplementary Table **S1**  Supplementary Tables
Genes (6): MEIS1, ACTB, PRKCE, ASNS, ZNF703, NEK11

Column: 41598_2022_12610_MOESM2_ESM.xlsx-Supplementary_Table_S9-Unnamed_840
Caption: of patients in the BKT cohort are shown in Table 1 and Supplementary Table **S1**  Supplementary Tables
Genes (5): MEIS2, CPAP, RHEB, CTC1, TUBAL3

Column: 41598_2022_12610_MOESM2_ESM.xlsx-Supplementary_Table_S9-Unnamed_841
Caption: of patients in the BKT cohort are shown in Table 1 and Supplementary Table **S1**  Supplementary Tables
Genes (6): MAP3K3, DBF4B, PPP2R2D, MZT1, RING1, BORA

Column: 41598_2022_12610_MOESM2_ESM.xlsx-Supplementary_Table_S9-Unnamed_842
Caption: of patients in the BKT cohort are shown in Table 1 and Supplementary Table **S1**  Supplementary Tables
Genes (6): ELL3, EIF2AK4, MAP3K5, BCL6, KIZ, MAP9

Column: 41598_2022_12610_MOESM2_ESM.xlsx-Supplementary_Table_S9-Unnamed_843
Caption: of patients in the BKT cohort are shown in Table 1 and Supplementary Table **S1**  Supplementary Tables
Genes (6): SMIM22, RNF2, MEN1, ATAD5, PDGFD, PKN2

Column: 41598_2022_12610_MOESM2_ESM.xlsx-Supplementary_Table_S9-Unnamed_844
Caption: of patients in the BKT cohort are shown in Table 1 and Supplementary Table **S1**  Supplementary Tables
Genes (6): KITLG, RNF4, PIWIL3, TET1, ACTR10, CCNP

Column: 41598_2022_12610_MOESM2_ESM.xlsx-Supplementary_Table_S9-Unnamed_845
Caption: of patients in the BKT cohort are shown in Table 1 and Supplementary Table **S1**  Supplementary Tables
Genes (5): HDAC8, MIF, CEP76, PDCD1LG2, RINT1

Column: 41598_2022_12610_MOESM2_ESM.xlsx-Supplementary_Table_S9-Unnamed_846
Caption: of patients in the BKT cohort are shown in Table 1 and Supplementary Table **S1**  Supplementary Tables
Genes (5): JADE1, MIIP, KMT2E, CD276, CXCL9

Column: 41598_2022_12610_MOESM2_ESM.xlsx-Supplementary_Table_S9-Unnamed_847
Caption: of patients in the BKT cohort are shown in Table 1 and Supplementary Table **S1**  Supplementary Tables
Genes (5): DSN1, MITF, BIN3, RPA2, FOSL1

Column: 41598_2022_12610_MOESM2_ESM.xlsx-Supplementary_Table_S9-Unnamed_848
Caption: of patients in the BKT cohort are shown in Table 1 and Supplementary Table **S1**  Supplementary Tables
Genes (5): COL18A1, RPA3, ASCL1, ANKRD53, PRKDC

Column: 41598_2022_12610_MOESM2_ESM.xlsx-Supplementary_Table_S9-Unnamed_849
Caption: of patients in the BKT cohort are shown in Table 1 and Supplementary Table **S1**  Supplementary Tables
Genes (6): RCC2, KMT2D, FBXL18, ASCL2, MSH2, BCR

Column: 41598_2022_12610_MOESM2_ESM.xlsx-Supplementary_Table_S9-Unnamed_850
Caption: of patients in the BKT cohort are shown in Table 1 and Supplementary Table **S1**  Supplementary Tables
Genes (6): RPL24, KLHL9, FOXO4, MSH3, TUBA4B, HMGA2

Column: 41598_2022_12610_MOESM2_ESM.xlsx-Supplementary_Table_S9-Unnamed_851
Caption: of patients in the BKT cohort are shown in Table 1 and Supplementary Table **S1**  Supplementary Tables
Genes (6): RPL26, CALR, MSH4, MMP2, SEPTIN3, VCPIP1

Column: 41598_2022_12610_MOESM2_ESM.xlsx-Supplementary_Table_S9-Unnamed_852
Caption: of patients in the BKT cohort are shown in Table 1 and Supplementary Table **S1**  Supplementary Tables
Genes (6): RPS6, MSH5, MMP9, NSFL1C, TCL1A, CENPT

Column: 41598_2022_12610_MOESM2_ESM.xlsx-Supplementary_Table_S9-Unnamed_853
Caption: of patients in the BKT cohort are shown in Table 1 and Supplementary Table **S1**  Supplementary Tables
Genes (6): LBH, CTC1, MMP12, MAP2K1, MSX1, RPS6KA2

Column: 41598_2022_12610_MOESM2_ESM.xlsx-Supplementary_Table_S9-Unnamed_854
Caption: of patients in the BKT cohort are shown in Table 1 and Supplementary Table **S1**  Supplementary Tables
Genes (6): MSX2, RPS6KB1, CAPN1, MNAT1, MAP2K6, DBF4B

Column: 41598_2022_12610_MOESM2_ESM.xlsx-Supplementary_Table_S9-Unnamed_855
Caption: of patients in the BKT cohort are shown in Table 1 and Supplementary Table **S1**  Supplementary Tables
Genes (6): CEP290, RPS15A, MNDA, TEX15, MUC1, CAPNS1

Column: 41598_2022_12610_MOESM2_ESM.xlsx-Supplementary_Table_S9-Unnamed_856
Caption: of patients in the BKT cohort are shown in Table 1 and Supplementary Table **S1**  Supplementary Tables
Genes (6): RRM2, MNT, TEX14, DYSF, TRIM37, MUS81

Column: 41598_2022_12610_MOESM2_ESM.xlsx-Supplementary_Table_S9-Unnamed_857
Caption: of patients in the BKT cohort are shown in Table 1 and Supplementary Table **S1**  Supplementary Tables
Genes (6): TEX12, NUP214, CD200, MAPK12, MX2, CDC7

Column: 41598_2022_12610_MOESM2_ESM.xlsx-Supplementary_Table_S9-Unnamed_858
Caption: of patients in the BKT cohort are shown in Table 1 and Supplementary Table **S1**  Supplementary Tables
Genes (6): NAA50, MYB, TEX11, MPL, CCL2, FZD7

Column: 41598_2022_12610_MOESM2_ESM.xlsx-Supplementary_Table_S9-Unnamed_859
Caption: of patients in the BKT cohort are shown in Table 1 and Supplementary Table **S1**  Supplementary Tables
Genes (6): SMIM22, BID, FZD9, PRNP, CEP63, MYBL1

Column: 41598_2022_12610_MOESM2_ESM.xlsx-Supplementary_Table_S9-Unnamed_860
Caption: of patients in the BKT cohort are shown in Table 1 and Supplementary Table **S1**  Supplementary Tables
Genes (6): MYBL2, ANXA9, SUSD2, CDK5RAP3, SDCBP, PRAMEF11

Column: 41598_2022_12610_MOESM2_ESM.xlsx-Supplementary_Table_S9-Unnamed_861
Caption: of patients in the BKT cohort are shown in Table 1 and Supplementary Table **S1**  Supplementary Tables
Genes (6): PRAMEF6, CLSPN, MEPCE, MYC, SLC25A33, CEP70

Column: 41598_2022_12610_MOESM2_ESM.xlsx-Supplementary_Table_S9-Unnamed_862
Caption: of patients in the BKT cohort are shown in Table 1 and Supplementary Table **S1**  Supplementary Tables
Genes (6): REEP4, GADD45B, RPRM, KIF13A, NCK2, NRARP

Column: 41598_2022_12610_MOESM2_ESM.xlsx-Supplementary_Table_S9-Unnamed_863
Caption: of patients in the BKT cohort are shown in Table 1 and Supplementary Table **S1**  Supplementary Tables
Genes (6): PRAMEF7, CYP26B1, CUL5, FIGNL1, PROK1, MYH9

Column: 41598_2022_12610_MOESM2_ESM.xlsx-Supplementary_Table_S9-Unnamed_864
Caption: of patients in the BKT cohort are shown in Table 1 and Supplementary Table **S1**  Supplementary Tables
Genes (6): CARD11, TSPYL2, CALM3, PRAMEF25, MYH10, BCCIP

Column: 41598_2022_12610_MOESM2_ESM.xlsx-Supplementary_Table_S9-Unnamed_865
Caption: of patients in the BKT cohort are shown in Table 1 and Supplementary Table **S1**  Supplementary Tables
Genes (5): AAAS, DOT1L, SMOC2, POLE4, ZFHX3

Column: 41598_2022_12610_MOESM2_ESM.xlsx-Supplementary_Table_S9-Unnamed_866
Caption: of patients in the BKT cohort are shown in Table 1 and Supplementary Table **S1**  Supplementary Tables
Genes (5): MYOG, MEGF10, YEATS4, BLM, FMN2

Column: 41598_2022_12610_MOESM2_ESM.xlsx-Supplementary_Table_S9-Unnamed_867
Caption: of patients in the BKT cohort are shown in Table 1 and Supplementary Table **S1**  Supplementary Tables
Genes (5): CUL4A, PPP1R12A, HMGA2, RRAGC, PSMA1

Column: 41598_2022_12610_MOESM2_ESM.xlsx-Supplementary_Table_S9-Unnamed_868
Caption: of patients in the BKT cohort are shown in Table 1 and Supplementary Table **S1**  Supplementary Tables
Genes (5): CUL3, SETMAR, PPP1R12B, TUBB1, PSMA2

Column: 41598_2022_12610_MOESM2_ESM.xlsx-Supplementary_Table_S9-Unnamed_869
Caption: of patients in the BKT cohort are shown in Table 1 and Supplementary Table **S1**  Supplementary Tables
Genes (5): PSMA3, CASR, SFPQ, NASP, CAMK2A

Column: 41598_2022_12610_MOESM2_ESM.xlsx-Supplementary_Table_S9-Unnamed_870
Caption: of patients in the BKT cohort are shown in Table 1 and Supplementary Table **S1**  Supplementary Tables
Genes (6): NUBP1, SFRP1, HAVCR2, PSMA4, CITED1, NDEL1

Column: 41598_2022_12610_MOESM2_ESM.xlsx-Supplementary_Table_S9-Unnamed_871
Caption: of patients in the BKT cohort are shown in Table 1 and Supplementary Table **S1**  Supplementary Tables
Genes (6): CDT1, MLST8, NBN, PSMA5, ASPH, TSPYL5

Column: 41598_2022_12610_MOESM2_ESM.xlsx-Supplementary_Table_S9-Unnamed_872
Caption: of patients in the BKT cohort are shown in Table 1 and Supplementary Table **S1**  Supplementary Tables
Genes (6): PSMA6, MST1, CXCR5, ATM, TSLP, TMEM14B

Column: 41598_2022_12610_MOESM2_ESM.xlsx-Supplementary_Table_S9-Unnamed_873
Caption: of patients in the BKT cohort are shown in Table 1 and Supplementary Table **S1**  Supplementary Tables
Genes (6): PSMA7, MST1R, SEH1L, SRSF5, CAV2, DRG1

Column: 41598_2022_12610_MOESM2_ESM.xlsx-Supplementary_Table_S9-Unnamed_874
Caption: of patients in the BKT cohort are shown in Table 1 and Supplementary Table **S1**  Supplementary Tables
Genes (6): PSMB1, MSX1, SEPTIN2, CAV3, KIF18A, CCNI2

Column: 41598_2022_12610_MOESM2_ESM.xlsx-Supplementary_Table_S9-Unnamed_875
Caption: of patients in the BKT cohort are shown in Table 1 and Supplementary Table **S1**  Supplementary Tables
Genes (6): MSX2, CLTCL1, SAXO6, RUNX2, NEDD9, ANAPC1

Column: 41598_2022_12610_MOESM2_ESM.xlsx-Supplementary_Table_S9-Unnamed_876
Caption: of patients in the BKT cohort are shown in Table 1 and Supplementary Table **S1**  Supplementary Tables
Genes (6): SPIN2B, SMC1A, MVD, CDK13, TCIM, CEP85

Column: 41598_2022_12610_MOESM2_ESM.xlsx-Supplementary_Table_S9-Unnamed_877
Caption: of patients in the BKT cohort are shown in Table 1 and Supplementary Table **S1**  Supplementary Tables
Genes (6): NEK1, TP63, PSMB2, BMI1, NAA10, MXI1

Column: 41598_2022_12610_MOESM2_ESM.xlsx-Supplementary_Table_S9-Unnamed_878
Caption: of patients in the BKT cohort are shown in Table 1 and Supplementary Table **S1**  Supplementary Tables
Genes (6): YTHDC2, SPIRE1, AKR1C3, MYB, CDC7, NEK2

Column: 41598_2022_12610_MOESM2_ESM.xlsx-Supplementary_Table_S9-Unnamed_879
Caption: of patients in the BKT cohort are shown in Table 1 and Supplementary Table **S1**  Supplementary Tables
Genes (6): PSMB3, CDC45, MYC, CHRD, NEK3, DCLRE1B

Column: 41598_2022_12610_MOESM2_ESM.xlsx-Supplementary_Table_S9-Unnamed_880
Caption: of patients in the BKT cohort are shown in Table 1 and Supplementary Table **S1**  Supplementary Tables
Genes (6): NABP1, GFI1B, NEUROD1, MYOD1, IRS2, SMARCAD1

Column: 41598_2022_12610_MOESM2_ESM.xlsx-Supplementary_Table_S9-Unnamed_881
Caption: of patients in the BKT cohort are shown in Table 1 and Supplementary Table **S1**  Supplementary Tables
Genes (6): SERPINB7, PSMB4, MYOG, STIL, CASP2, NEUROG1

Column: 41598_2022_12610_MOESM2_ESM.xlsx-Supplementary_Table_S9-Unnamed_882
Caption: of patients in the BKT cohort are shown in Table 1 and Supplementary Table **S1**  Supplementary Tables
Genes (6): ATF3, TNFSF13, PSMB5, SIPA1, NUF2, NF2

Column: 41598_2022_12610_MOESM2_ESM.xlsx-Supplementary_Table_S9-Unnamed_883
Caption: of patients in the BKT cohort are shown in Table 1 and Supplementary Table **S1**  Supplementary Tables
Genes (6): NFE2L1, SIX3, PSMB6, TNFSF12, NAP1L1, MAD1L1

Column: 41598_2022_12610_MOESM2_ESM.xlsx-Supplementary_Table_S9-Unnamed_884
Caption: of patients in the BKT cohort are shown in Table 1 and Supplementary Table **S1**  Supplementary Tables
Genes (6): TNFSF9, CEACAM6, PSMB7, SKIL, NKX3-1, USP26

Column: 41598_2022_12610_MOESM2_ESM.xlsx-Supplementary_Table_S9-Unnamed_885
Caption: of patients in the BKT cohort are shown in Table 1 and Supplementary Table **S1**  Supplementary Tables
Genes (6): CNOT2, PSMB8, SETDB2, NCK1, RIPK2, BMP2

Column: 41598_2022_12610_MOESM2_ESM.xlsx-Supplementary_Table_S9-Unnamed_886
Caption: of patients in the BKT cohort are shown in Table 1 and Supplementary Table **S1**  Supplementary Tables
Genes (6): CNOT3, HASPIN, FADD, NDN, SKP1, PRDM9

Column: 41598_2022_12610_MOESM2_ESM.xlsx-Supplementary_Table_S9-Unnamed_887
Caption: of patients in the BKT cohort are shown in Table 1 and Supplementary Table **S1**  Supplementary Tables
Genes (6): SKP2, CNOT4, ATM, TNFRSF11A, PSMB9, CCDC8

Column: 41598_2022_12610_MOESM2_ESM.xlsx-Supplementary_Table_S9-Unnamed_888
Caption: of patients in the BKT cohort are shown in Table 1 and Supplementary Table **S1**  Supplementary Tables
Genes (6): CDK15, NOTCH1, RAB6C, NDUFS4, FGF18, PSMG2

Column: 41598_2022_12610_MOESM2_ESM.xlsx-Supplementary_Table_S9-Unnamed_889
Caption: of patients in the BKT cohort are shown in Table 1 and Supplementary Table **S1**  Supplementary Tables
Genes (6): FGF17, NOTCH2, PSMB10, INTS3, NELL1, USP44

Column: 41598_2022_12610_MOESM2_ESM.xlsx-Supplementary_Table_S9-Unnamed_890
Caption: of patients in the BKT cohort are shown in Table 1 and Supplementary Table **S1**  Supplementary Tables
Genes (6): CEP78, PSMC1, FGF16, BMP4, NF1, NPAT

Column: 41598_2022_12610_MOESM2_ESM.xlsx-Supplementary_Table_S9-Unnamed_891
Caption: of patients in the BKT cohort are shown in Table 1 and Supplementary Table **S1**  Supplementary Tables
Genes (6): PSMC2, SLC6A4, ABRAXAS1, NRP2, NPM1, NF2

Column: 41598_2022_12610_MOESM2_ESM.xlsx-Supplementary_Table_S9-Unnamed_892
Caption: of patients in the BKT cohort are shown in Table 1 and Supplementary Table **S1**  Supplementary Tables
Genes (6): PSMC3, NPPC, SLF1, NFATC2, BMP7, NRP1

Column: 41598_2022_12610_MOESM2_ESM.xlsx-Supplementary_Table_S9-Unnamed_893
Caption: of patients in the BKT cohort are shown in Table 1 and Supplementary Table **S1**  Supplementary Tables
Genes (6): NPR2, CFLAR, STK33, NFIB, LZTS2, PDXP

Column: 41598_2022_12610_MOESM2_ESM.xlsx-Supplementary_Table_S9-Unnamed_894
Caption: of patients in the BKT cohort are shown in Table 1 and Supplementary Table **S1**  Supplementary Tables
Genes (6): PSMC4, CCN4, NFKBIA, BRSK1, PHACTR4, NUMA1

Column: 41598_2022_12610_MOESM2_ESM.xlsx-Supplementary_Table_S9-Unnamed_895
Caption: of patients in the BKT cohort are shown in Table 1 and Supplementary Table **S1**  Supplementary Tables
Genes (6): DDRGK1, CUL4B, PSMC5, NUP88, NGF, CCK

Column: 41598_2022_12610_MOESM2_ESM.xlsx-Supplementary_Table_S9-Unnamed_896
Caption: of patients in the BKT cohort are shown in Table 1 and Supplementary Table **S1**  Supplementary Tables
Genes (6): ALDH1A2, ATP2B4, PSMC6, SMARCD3, CUL4A, NGFR

Column: 41598_2022_12610_MOESM2_ESM.xlsx-Supplementary_Table_S9-Unnamed_897
Caption: of patients in the BKT cohort are shown in Table 1 and Supplementary Table **S1**  Supplementary Tables
Genes (5): PCBP4, MCM8, SON, NKX3-1, APLN

Column: 41598_2022_12610_MOESM2_ESM.xlsx-Supplementary_Table_S9-Unnamed_898
Caption: of patients in the BKT cohort are shown in Table 1 and Supplementary Table **S1**  Supplementary Tables
Genes (6): CCKBR, PSMD1, NMB, CUL3, WEE2, SOX2

Column: 41598_2022_12610_MOESM2_ESM.xlsx-Supplementary_Table_S9-Unnamed_899
Caption: of patients in the BKT cohort are shown in Table 1 and Supplementary Table **S1**  Supplementary Tables
Genes (6): PSMD2, SOX4, CUL2, NME1, ODF2, CDC123

Column: 41598_2022_12610_MOESM2_ESM.xlsx-Supplementary_Table_S9-Unnamed_900
Caption: of patients in the BKT cohort are shown in Table 1 and Supplementary Table **S1**  Supplementary Tables
Genes (6): NME2, SOX9, SPHK1, KNL1, WRAP73, CUL1

Column: 41598_2022_12610_MOESM2_ESM.xlsx-Supplementary_Table_S9-Unnamed_901
Caption: of patients in the BKT cohort are shown in Table 1 and Supplementary Table **S1**  Supplementary Tables
Genes (6): PSMD3, NQO2, SOX11, CCNA2, ORC1, TUBB6

Column: 41598_2022_12610_MOESM2_ESM.xlsx-Supplementary_Table_S9-Unnamed_902
Caption: of patients in the BKT cohort are shown in Table 1 and Supplementary Table **S1**  Supplementary Tables
Genes (6): BACH1, KLF11, ORC2, NODAL, CCNB1, SOX15

Column: 41598_2022_12610_MOESM2_ESM.xlsx-Supplementary_Table_S9-Unnamed_903
Caption: of patients in the BKT cohort are shown in Table 1 and Supplementary Table **S1**  Supplementary Tables
Genes (6): CCND2, NOP2, PSMD4, ORC4, AFAP1L2, SPAST

Column: 41598_2022_12610_MOESM2_ESM.xlsx-Supplementary_Table_S9-Unnamed_904
Caption: of patients in the BKT cohort are shown in Table 1 and Supplementary Table **S1**  Supplementary Tables
Genes (6): NOS2, PPP1R9B, WNT3A, SRC, ORC5, PSMD5

Column: 41598_2022_12610_MOESM2_ESM.xlsx-Supplementary_Table_S9-Unnamed_905
Caption: of patients in the BKT cohort are shown in Table 1 and Supplementary Table **S1**  Supplementary Tables
Genes (6): BRCA1, NOS3, PSMD7, OVOL1, PSRC1, SAPCD2

Column: 41598_2022_12610_MOESM2_ESM.xlsx-Supplementary_Table_S9-Unnamed_906
Caption: of patients in the BKT cohort are shown in Table 1 and Supplementary Table **S1**  Supplementary Tables
Genes (6): PAFAH1B1, TUBA1C, NOTCH1, LACRT, CHMP1B, SRPK2

Column: 41598_2022_12610_MOESM2_ESM.xlsx-Supplementary_Table_S9-Unnamed_907
Caption: of patients in the BKT cohort are shown in Table 1 and Supplementary Table **S1**  Supplementary Tables
Genes (6): TRIM21, RAE1, NOTCH2, TMEM250, PSMD8, SYCP3

Column: 41598_2022_12610_MOESM2_ESM.xlsx-Supplementary_Table_S9-Unnamed_908
Caption: of patients in the BKT cohort are shown in Table 1 and Supplementary Table **S1**  Supplementary Tables
Genes (6): BRCA2, CUZD1, OFD1, PSMD9, NOTCH3, SEMA5A

Column: 41598_2022_12610_MOESM2_ESM.xlsx-Supplementary_Table_S9-Unnamed_909
Caption: of patients in the BKT cohort are shown in Table 1 and Supplementary Table **S1**  Supplementary Tables
Genes (6): PSMD10, CCN3, PAX6, SSTR5, PRC1, KLHL22

Column: 41598_2022_12610_MOESM2_ESM.xlsx-Supplementary_Table_S9-Unnamed_910
Caption: of patients in the BKT cohort are shown in Table 1 and Supplementary Table **S1**  Supplementary Tables
Genes (6): PNP, GJC2, ASH2L, ZFP36L1, PPM1D, TAS2R13

Column: 41598_2022_12610_MOESM2_ESM.xlsx-Supplementary_Table_S9-Unnamed_911
Caption: of patients in the BKT cohort are shown in Table 1 and Supplementary Table **S1**  Supplementary Tables
Genes (6): MASTL, NPM1, STAT3, CLDN1, PSMD11, PARD6A

Column: 41598_2022_12610_MOESM2_ESM.xlsx-Supplementary_Table_S9-Unnamed_912
Caption: of patients in the BKT cohort are shown in Table 1 and Supplementary Table **S1**  Supplementary Tables
Genes (6): STAT5B, DNAJA3, NPPC, ZFYVE19, PSMD12, PBX1

Column: 41598_2022_12610_MOESM2_ESM.xlsx-Supplementary_Table_S9-Unnamed_913
Caption: of patients in the BKT cohort are shown in Table 1 and Supplementary Table **S1**  Supplementary Tables
Genes (6): PSMD13, ZFP36L2, CD1D, AJUBA, GMNN, NPR1

Column: 41598_2022_12610_MOESM2_ESM.xlsx-Supplementary_Table_S9-Unnamed_914
Caption: of patients in the BKT cohort are shown in Table 1 and Supplementary Table **S1**  Supplementary Tables
Genes (6): LSM10, NPR3, CD3E, RPS27L, AURKA, PSME1

Column: 41598_2022_12610_MOESM2_ESM.xlsx-Supplementary_Table_S9-Unnamed_915
Caption: of patients in the BKT cohort are shown in Table 1 and Supplementary Table **S1**  Supplementary Tables
Genes (6): CDKL5, PSME2, PCM1, TUBGCP6, OSMR, NPY5R

Column: 41598_2022_12610_MOESM2_ESM.xlsx-Supplementary_Table_S9-Unnamed_916
Caption: of patients in the BKT cohort are shown in Table 1 and Supplementary Table **S1**  Supplementary Tables
Genes (6): NRAS, STK11, CD4, CCNB3, PTEN, MLXIPL

Column: 41598_2022_12610_MOESM2_ESM.xlsx-Supplementary_Table_S9-Unnamed_917
Caption: of patients in the BKT cohort are shown in Table 1 and Supplementary Table **S1**  Supplementary Tables
Genes (6): SH3GLB1, CNOT12, KAT14, NTF3, AURKC, NOLC1

Column: 41598_2022_12610_MOESM2_ESM.xlsx-Supplementary_Table_S9-Unnamed_918
Caption: of patients in the BKT cohort are shown in Table 1 and Supplementary Table **S1**  Supplementary Tables
Genes (6): AICDA, CD6, NTRK1, SVIL, PIAS1, PCNA

Column: 41598_2022_12610_MOESM2_ESM.xlsx-Supplementary_Table_S9-Unnamed_919
Caption: of patients in the BKT cohort are shown in Table 1 and Supplementary Table **S1**  Supplementary Tables
Genes (6): NTRK2, CCPG1, DHFR, TRAPPC12, CDC14B, BTC

Column: 41598_2022_12610_MOESM2_ESM.xlsx-Supplementary_Table_S9-Unnamed_920
Caption: of patients in the BKT cohort are shown in Table 1 and Supplementary Table **S1**  Supplementary Tables
Genes (5): CDC14A, FASTKD4, NTRK3, SBDS, ADAM17

Column: 41598_2022_12610_MOESM2_ESM.xlsx-Supplementary_Table_S9-Unnamed_921
Caption: of patients in the BKT cohort are shown in Table 1 and Supplementary Table **S1**  Supplementary Tables
Genes (6): ROR2, TAF1, CDK10, SPC25, DYNC1LI1, NOG

Column: 41598_2022_12610_MOESM2_ESM.xlsx-Supplementary_Table_S9-Unnamed_922
Caption: of patients in the BKT cohort are shown in Table 1 and Supplementary Table **S1**  Supplementary Tables
Genes (5): CRLF1, CAV2, TAF6, DDR2, ING4

Column: 41598_2022_12610_MOESM2_ESM.xlsx-Supplementary_Table_S9-Unnamed_927
Caption: of patients in the BKT cohort are shown in Table 1 and Supplementary Table **S1**  Supplementary Tables
Genes (6): BECN1, TCF7L2, BIRC6, ATP5F1A, CNOT8, CHMP1A

Column: 41598_2022_12610_MOESM2_ESM.xlsx-Supplementary_Table_S9-Unnamed_928
Caption: of patients in the BKT cohort are shown in Table 1 and Supplementary Table **S1**  Supplementary Tables
Genes (5): GLP2R, HERC5, CDC23, OPRM1, BTG1

Column: 41598_2022_12610_MOESM2_ESM.xlsx-Supplementary_Table_S9-Unnamed_929
Caption: of patients in the BKT cohort are shown in Table 1 and Supplementary Table **S1**  Supplementary Tables
Genes (5): BUB1, NIN, PNPT1, RPL23, OSM

Column: 41598_2022_12610_MOESM2_ESM.xlsx-Supplementary_Table_S9-Unnamed_930
Caption: of patients in the BKT cohort are shown in Table 1 and Supplementary Table **S1**  Supplementary Tables
Genes (5): GBF1, LHX2, OVOL1, DYNLT3, NUSAP1

Column: 41598_2022_12610_MOESM2_ESM.xlsx-Supplementary_Table_S9-Unnamed_931
Caption: of patients in the BKT cohort are shown in Table 1 and Supplementary Table **S1**  Supplementary Tables
Genes (5): P2RY6, RIPK1, BUB1B, CNOT6, MYOCD

Column: 41598_2022_12610_MOESM2_ESM.xlsx-Supplementary_Table_S9-Unnamed_932
Caption: of patients in the BKT cohort are shown in Table 1 and Supplementary Table **S1**  Supplementary Tables
Genes (6): MTA3, CDKL3, TERF1, NOX4, CIAO1, CRADD

Column: 41598_2022_12610_MOESM2_ESM.xlsx-Supplementary_Table_S9-Unnamed_933
Caption: of patients in the BKT cohort are shown in Table 1 and Supplementary Table **S1**  Supplementary Tables
Genes (5): TERF2, FOXP2, CDK16, STARD9, RAB11A

Column: 41598_2022_12610_MOESM2_ESM.xlsx-Supplementary_Table_S9-Unnamed_934
Caption: of patients in the BKT cohort are shown in Table 1 and Supplementary Table **S1**  Supplementary Tables
Genes (6): HECW2, TERT, TFDP3, ACVRL1, BANF1, CHST11

Column: 41598_2022_12610_MOESM2_ESM.xlsx-Supplementary_Table_S9-Unnamed_935
Caption: of patients in the BKT cohort are shown in Table 1 and Supplementary Table **S1**  Supplementary Tables
Genes (6): CD28, PAK1, CDK17, TFAP4, RPTOR, IQGAP1

Column: 41598_2022_12610_MOESM2_ESM.xlsx-Supplementary_Table_S9-Unnamed_936
Caption: of patients in the BKT cohort are shown in Table 1 and Supplementary Table **S1**  Supplementary Tables
Genes (6): NR2F2, TAOK1, SPHK1, REG3A, RXFP3, FTMT

Column: 41598_2022_12610_MOESM2_ESM.xlsx-Supplementary_Table_S9-Unnamed_937
Caption: of patients in the BKT cohort are shown in Table 1 and Supplementary Table **S1**  Supplementary Tables
Genes (6): CDC16, PAWR, CEP126, TFDP1, CDK18, CD80

Column: 41598_2022_12610_MOESM2_ESM.xlsx-Supplementary_Table_S9-Unnamed_938
Caption: of patients in the BKT cohort are shown in Table 1 and Supplementary Table **S1**  Supplementary Tables
Genes (6): PAX2, TFDP2, PAXBP1, USP29, ZPR1, WAC

Column: 41598_2022_12610_MOESM2_ESM.xlsx-Supplementary_Table_S9-Unnamed_939
Caption: of patients in the BKT cohort are shown in Table 1 and Supplementary Table **S1**  Supplementary Tables
Genes (6): USP37, DACT1, NAE1, PAX6, CD86, TGFA

Column: 41598_2022_12610_MOESM2_ESM.xlsx-Supplementary_Table_S9-Unnamed_940
Caption: of patients in the BKT cohort are shown in Table 1 and Supplementary Table **S1**  Supplementary Tables
Genes (6): HP1BP3, CCNA2, FZR1, TGFB1, FANCM, CYP7B1

Column: 41598_2022_12610_MOESM2_ESM.xlsx-Supplementary_Table_S9-Unnamed_941
Caption: of patients in the BKT cohort are shown in Table 1 and Supplementary Table **S1**  Supplementary Tables
Genes (6): CCNA1, NTN1, PAX7, TAOK3, TGFB2, KIAA1614

Column: 41598_2022_12610_MOESM2_ESM.xlsx-Supplementary_Table_S9-Unnamed_942
Caption: of patients in the BKT cohort are shown in Table 1 and Supplementary Table **S1**  Supplementary Tables
Genes (6): CCNB1, CRLF3, PBX1, TGFBR1, PTPN6, SLC25A27

Column: 41598_2022_12610_MOESM2_ESM.xlsx-Supplementary_Table_S9-Unnamed_943
Caption: of patients in the BKT cohort are shown in Table 1 and Supplementary Table **S1**  Supplementary Tables
Genes (6): PDE3A, CDON, TGM1, PHOX2B, ADAMTS1, MARK4

Column: 41598_2022_12610_MOESM2_ESM.xlsx-Supplementary_Table_S9-Unnamed_944
Caption: of patients in the BKT cohort are shown in Table 1 and Supplementary Table **S1**  Supplementary Tables
Genes (6): PPME1, BRINP2, FOXP3, CD38, THBS1, CCND2

Column: 41598_2022_12610_MOESM2_ESM.xlsx-Supplementary_Table_S9-Unnamed_945
Caption: of patients in the BKT cohort are shown in Table 1 and Supplementary Table **S1**  Supplementary Tables
Genes (6): MED31, POLD4, CD40, PRKAG2, BTRC, TIMP2

Column: 41598_2022_12610_MOESM2_ESM.xlsx-Supplementary_Table_S9-Unnamed_946
Caption: of patients in the BKT cohort are shown in Table 1 and Supplementary Table **S1**  Supplementary Tables
Genes (6): DERL2, CCND3, SNX9, CCNB1IP1, NR2E1, KIF20B

Column: 41598_2022_12610_MOESM2_ESM.xlsx-Supplementary_Table_S9-Unnamed_947
Caption: of patients in the BKT cohort are shown in Table 1 and Supplementary Table **S1**  Supplementary Tables
Genes (6): TNF, ZBTB7B, CD40LG, PTPRC, ANAPC5, CCNE1

Column: 41598_2022_12610_MOESM2_ESM.xlsx-Supplementary_Table_S9-Unnamed_948
Caption: of patients in the BKT cohort are shown in Table 1 and Supplementary Table **S1**  Supplementary Tables
Genes (6): GAL, TNFAIP3, CCNF, BARD1, CD47, ANAPC7

Column: 41598_2022_12610_MOESM2_ESM.xlsx-Supplementary_Table_S9-Unnamed_949
Caption: of patients in the BKT cohort are shown in Table 1 and Supplementary Table **S1**  Supplementary Tables
Genes (6): SAPCD2, MLXIPL, TOP2A, YTHDF2, CD70, BAX

Column: 41598_2022_12610_MOESM2_ESM.xlsx-Supplementary_Table_S9-Unnamed_950
Caption: of patients in the BKT cohort are shown in Table 1 and Supplementary Table **S1**  Supplementary Tables
Genes (6): IFT52, LCMT1, RAD1, ACVR1, TOP2B, CD74

Column: 41598_2022_12610_MOESM2_ESM.xlsx-Supplementary_Table_S9-Unnamed_951
Caption: of patients in the BKT cohort are shown in Table 1 and Supplementary Table **S1**  Supplementary Tables
Genes (5): TP53, CD81, CCNG1, CTDSP1, SPOUT1
